Paper: PMC7954751
Gene lists read by software from the paper's tables and supplementary files (Rummagene). Names were converted to human gene symbols, whatever the organism studied; row order is not kept.

Column: 432_2021_Article_3519.nxml--Protein
Caption: was enhanced due to its interaction with CUL4A-NEDD8 resulting in hypermethylation (Shamay et al. 20**1**)  List of proteins interacting directly or indirectly with DNMTs and their expression in breast cancer based on TCGA databaseChromatin modifiersHDAC1HDAC2LSD1LSHG9a (EHMT2)SUV39H1EZH2SETD7KAT5TIP5SMARCA4 &5HP1 βTranscription regulatorsDMAP1CFP1NRIP1SNAIL1Slug(Methyl) CpG bindingMeCP2MBD2MBD3UHRF1UHRF2Cell cycle regulatorsPCNACENP-COthersDAXXDNMT3LLASP1CUL4AUSP7UBC9AKT1PARP1CK1
Genes (25): MBD3 UHRF2 SUV39H1 EZH2 PARP1 LASP1 PCNA USP7 CENPC DNMT3L BAZ2A UBE2I HDAC2 DAXX NRIP1 SNAI1 DMAP1 KAT5 HDAC1 SETD7 UHRF1 KDM1A MBD2 CUL4A AKT1
